Gene lists read by software from the paper's tables and supplementary files (Rummagene). Names were converted to human gene symbols, whatever the organism studied; row order is not kept.

Genes (25): RNF31, MAPK3, TLR8, PELI2, TAB2, TAB3, SMAD6, MAPK9, TLR5, MAP3K8, MAP2K1, TLR6, CYLD, MAPK1, MAP2K2, TLR1, MAP2K4, TRAF3, TLR4, MYD88, TNFAIP3, IRAK4, IRAK1, TLR2, MKNK2
Column: fcell-04-00050.nxml--Id
Caption: lymphoid tumor samples according to the COSMIC database (Sanger institute, UK; Forbes et al., 20**1**)  Mutation frequency of TLR-signaling network components in lymphoid neoplasmsMYD88TNFAIP3CREBBPMYCBIRC3MAP2K1TLR2CYLDTRAF3IKBKBTLR5PELI2HNRNPA1MAPK1MAP2K2BIRC2TLR4TLR8MAP2K4TLR6PELI3TAB3TNIP1RNF31SMAD6ZFP36TAB2TLR1MAPK3IRAK4MAP3K8MAPK9MKNK2IRAK1

Genes (34): PELI3, IRAK4, ZFP36, TLR1, TLR4, MAPK1, BIRC3, MAPK9, TNIP1, TLR5, HNRNPA1, PELI2, MAP2K4, TLR8, RNF31, TNFAIP3, IKBKB, CREBBP, TLR6, MAP2K2, MKNK2, MYD88, TRAF3, IRAK1, MAPK3, TAB2, MAP2K1, MYC, TAB3, TLR2, MAP3K8, BIRC2, SMAD6, CYLD
Column: fcell-04-00050.nxml--Alt_Id

Paper: PMC4881378
